Source: Rummagene, which extracts columns of genes from supplementary tables. Genes are given as human symbols even where the study used another organism, and not in the table's order.

Genes (1591): ASNS, NAMPT, CYFIP2, MRPL20, SNRPC, FKBP11, PARK7, SCAMP3, CNP, CPNE1, ABCE1, LAMTOR1, CEPT1, DHX40, DNAJB1, ELAVL1, HSP90B1, COPB1, MAPK1, RPL31, SLC25A10, ACACA, USP7, STX17, UBXN1, AFG2B, NAA10, RPL22, TRMT1L, THOC6, CERS1, EIF3K, DYNC1I2, CAND2, PPP1CB, COX5B, HAX1, NME3, CDSN, MT-ATP8, HPS6, PSMD5, MRPS16, PCID2, GGH, GMPS, NUBPL, TMEM161A, NSUN5, RRP12, SNRPA, SEC16A, PTBP1, ITPKC, FAR2, FXR2, SERPINB12, AGPAT4, IGF2BP3, VPS4B, TMX1, NDUFS1, FXR1, DNAJA2, CISD1, PLRG1, FASTKD5, RBBP4, GBF1, HNRNPC, FANCD2, DSG1, FANCI, EXOSC6, PPM1A, PNMA2, AGPAT3, YWHAE, HLTF, RAE1, ABCB6, UGGT2, MYH9, STUB1, RCN2, TDRKH, CAPZB, SQOR, PSMA7, M6PR, SDF2L1, UFD1, FAF2, RDX, ATP5F1B, FBXL12, RBX1, PSMC2, ACBD3, RPS4X, COX15, NUCLEOLIN, HSD17B12, POM121C, TPR, CACYBP, RPS14, DBN1, SLC27A4, SSR4, MRE11, SRPRB, U2AF2, KEAP1, HSP90AA1, GRB2, RBBP7, RFC4, MAVS, RPL26, TRMT2A, MTHFD1, COPB2, TIMM50, CAPRIN1, TAF15, PTPRF, UPF1, ELP1, RPL3, PDCD2L, CDK5, DCTN2, SLC3A2, AP2B1, ELOB, ALDOA, PLD2, MRPS27, RPL15, SFXN3, PRDX4, DDX17, AURKB, CYP2S1, SLC25A5, MTHFD2, MRPS35, CAPN2, AMBRA1, ACADM, NME1, RPS16, RAB39A, ETFB, DNAJB11, SLC30A7, TFB2M, CHAF1B, RER1, MRPL21, DSP, EIF3F, FARSB, UBAC2, MATR3, DARS2, PSMD13, NHLRC2, GRWD1, CDC6, ERAL1, PEX1, DDX46, TUBB4A, RPL4, BLMH, POLR2B, MAPK14, RPL38, SLC25A22, AP2M1, MRPL3, ELOC, PRMT1, SMU1, RPL7A, TMED10, MRPS12, WDR18, ASPH, MT-CO2, PANK4, POLR2H, PKM, NDUFS2, GLA, PRDX1, HDHD5, GCDH, NCSTN, NDUFS7, IGBP1, CUL1, GRSF1, H1-2, DDX50, TMEM177, PSMD8, QPCTL, CTSB, XRN1, MSN, CAP1, RAB5B, NDUFB10, DDX41, NDUFA13, VKORC1L1, VAPB, CDT1, EIF4A2, CDIPT, RETSAT, RPL36, OTUB1, MRPS7, SNRNP200, GMPPB, YWHAG, SLC16A1, CSNK2A2, MLST8, ACTN1, PRPF6, UBE2Q1, CTNND1, SUCLG2, ACTR1B, CUL2, NEMP1, RPAP3, MCM6, DPYSL5, U2AF1, CCDC47, CTBP1, L2HGDH, FASTKD4, PLK1, MTA2, TOPBP1, PGM3, RPS27L, SDF4, DAZAP1, CAD, ECT2, YIPF5, TELO2, FECH, WDR48, KHDRBS1, FBXO3, CSRP2, METTL13, DHX9, EPHX4, GAPDH, AP3M1, PSMD6, SMC1A, RPS25, UMPS, MAPKAP1, ACOT9, DUSP3, DDX21, CIAO2B, GTF3C3, CCAR1, FN3KRP, VAPA, EIF3A, CCT3, UQCRC2, ATP1B1, COXFA4, ATP5F1C, ACTR1A, ERLIN1, EFTUD2, GBA1, NUDT19, DMXL2, SRP9, ATG9A, ASCC3, COQ8A, CLPB, RPL18A, ERBB2, SEC23A, PHB1, PARS2, EXOSC10, ACAT1, TARS3, INPP5K, ADRM1, PSMB1, KRT6B, HSPH1, NLRX1, TFRC, XRCC6, ATP6V1H, MCM4, HSPBP1, TRIM32, NONO, FLAD1, DHX30, SRSF3, EEF2, IMPA2, POLA2, TPI1, DGCR2, SMARCB1, SRPRA, CNNM4, EXOC4, DNAJC10, AK2, PSMD12, HMOX2, PYGL, CARM1, GNPAT, RPL32, AIMP2, PYCR2, FAR1, TIPRL, LMNB1, UBE2O, NUP85, PLEKHH3, DCAF11, AFG2A, PASK, UNC45A, HS2ST1, RAB13, AKAP8, SLC25A1, HERC2, LUC7L3, TNPO3, SLC25A11, PPT1, RAN, SRP14, TSLIG3A, HNRNPUL1, PRMT5, IDH3A, WDTC1, NOP2, PRKAR2A, COQ8B, TIAL1, NDUFV1, BCKDHA, PPP1CC, PPWD1, PDCD6, RSL1D1, HNRNPM, TIMM21, CBS, PLOD1, DDX24, SNRPB2, ABCF1, NUP188, DDX5, YBX1, SPTLC2, DDX1, DHRS13, GTPBP3, UFSP2, HSPA9, MCM7, CAT, CLTA, PTCD3, NDUFA10, CTBP2, NXF1, LDHA, DCAF10, TOR1AIP2, CSDE1, CSTF1, GSPT1, HLA-B, LRP6, CS, RPS18, CLPX, PSMD7, PEX3, CTPS1, GALNT1, THOC2, PPOX, SEH1L, SPPL2A, HSPA5, KCTD12, KIF11, GSTP1, KARS1, PHF6, ETFA, DYNLT1, REC8, THADA, DNAJC16, RPS28, PRDX3, RCCD1, STAU1, PSMC6, ELAC2, TYMS, C5orf15, TMED2, TUBGCP4, GET1, ZFR, AARS1, SRP68, HCFC1, RPL11, USP19, RPL18, HSPD1, CTNNB1, DNM2, EIF2S1, SERPINB3, U2SURP, RAB34, PSMA2, MRPL50, PRKAG1, DNAJA1, NISCH, DLD, VMP1, UBA1, LIG3, RO60, SPTLC1, NCAPG, HAT1, CHUK, AGPAT2, FANCA, GAPVD1, CTSZ, SDHA, TTC27, RTCB, RPLP2, TUBGCP2, PYCR1, RPS7, VPS4A, SCAMP2, RRP1B, NUDT1, CHD1L, CSE1L, LPGAT1, SIGMAR1, DLAT, PDE4D, HK1, CTTN, PFKM, THTPA, PSMA4, TRAP1, HADHB, NSUN2, ATP1B3, CASP14, PSTPIP2, NPLOC4, ITPA, XRN2, TM9SF3, PCMT1, SRSF5, CUL5, HNRNPH1, DGKE, DDX6, SFXN4, UBE2L3, MAN1B1, PTPMT1, CTU2, HNRNPL, SRSF2, CEP170, STK26, TOP1, TFAM, ZNHIT6, MYO1C, OGT, PTPN9, CDS2, SUCLG1, DLST, PPP6C, MAP1S, TIMMDC1, DPYSL3, SMARCC2, RPL27, MGAT2, EIF4G1, TYSND1, ATP2A2, RPAP1, MCM3AP, TBCB, PUS1, SMARCD2, SLC25A12, GAK, DDX20, SORT1, PDCD6IP, ENO1, SDHB, MAPK9, GNAI1, EXOC7, WDR6, SNRNP70, RPS24, HNRNPA3, SLC2A1, EXOSC2, SAMD11, POLD2, NOP58, MACO1, ATP2B1, TMPO, DYNC1LI1, MYO19, CPVL, MTR, PSMD4, SEC22B, PREB, FDFT1, SEC61B, DMAC2, HLA-A, C1orf35, DARS1, ATP2C1, MYH10, RPTOR, RPL9, GPD2, COPA, IPO5, NACA, WARS1, RPS3, PTCD2, NCAPH, UBIAD1, TUBB3, MRPL14, MCMBP, RAB10, ACTL6A, SERPINB6, AUP1, PRKAA1, S100A10, MYO5C, CCT4, YAE1, GPX8, BTAF1, ADPGK, ORC5, CCT6A, VCP, MRPS24, NCBP1, PRPSAP1, PDIA6, FASTKD3, COPS2, PSMD2, ALYREF, ATP1A1, PMPCB, ALG1, OCLN, EZR, AIP, AP3B1, RTRAF, PGRMC1, ECD, NAP1L1, ITGA6, ACLY, GTF3C5, TMEM201, HP1BP3, SRSF1, RBM14, WDR82, DCP1A, GALK1, NT5C3A, PRKAR1A, TARDBP, TOMM70, PPP2R2A, ARL13B, P4HA1, FASTKD1, PRKCSH, RPP30, KPNB1, USP9X, CALR, SNRPD3, NASP, LPCAT4, PSMA6, TCEAL1, SMARCE1, GEMIN5, IQCB1, MYO9A, GOT2, RPL29, CRKL, MMS19, DDX23, DNAJC12, ABCF2, GNA11, XPO7, SLC25A40, B3GAT3, CTSD, EEF1A2, RADX, PTK7, RPL21, DHCR7, IDE, STRN3, GTF3C1, STOM, AASDHPPT, RPSA, MRPL4, CNNM3, HAUS5, ELP2, ESYT2, TUBA4A, XPO1, NUP98, PPIB, SRM, AGO2, EIF5B, EDC4, RARS2, POLE, UGGT1, CCNF, METTL17, CCT8, PABPC4, COQ5, RPS5, SNRPF, CMBL, SKIC3, RHOT2, CLTB, TCOF1, RRM1, HNRNPF, KPNA3, ARHGEF2, RUVBL1, EIF4A1, CDKN2A, DCAF7, POLR2A, DNAAF5, RANBP1, HPRT1, ABCB7, MLF2, EEF1G, NARS1, RANBP2, PRDX5, TUBB4B, DHX8, ZW10, LRRC41, GART, MYO1D, LRRC59, ESYT1, QSOX2, LARS1, PLOD3, RPL36AL, CPSF3, RPL26L1, THUMPD3, RFC2, MRPS25, HADHA, PSMD3, FIP1L1, GYS1, AP1M1, PSMD14, PXMP2, RPL23, IGF2BP1, DNAJC18, FUS, SCRIB, RPL23A, LSM14A, PGLS, ARF4, NPEPPS, ABHD12, IPO11, LBR, SEPHS2, HGH1, ATP5F1A, TRMT112, SLC7A6, RCN1, NSUN6, ACTN4, NPM1, SGK3, RP9, IQGAP3, TTC9C, MAGED1, BRI3BP, NOP56, STT3A, SRRM2, SYNCRIP, NF1, RBM39, TTC5, BRIX1, LUC7L2, TUBB6, MSH2, FBLL1, RAD17, KRT18, TXNDC12, DHX15, PM20D2, NUP155, HNRNPDL, USP33, PURA, RPL30, PGRMC2, CTPS2, SAMHD1, PPM1B, CDK5RAP1, RPS2, CYB5B, TOR1AIP1, FASN, GPN1, GOLPH3, TUBB2B, RPL14, PSMC3, NDUFAF4, NUP160, RNH1, PI4KA, UGDH, ACOT8, PDIA3, FAU, ERLIN2, PSMB4, HEATR1, PAAF1, ANKRD28, TUBGCP3, ARID1A, MRPS23, ILF3, AHSA1, YTHDC2, SPTBN1, TFG, GRAMD1A, RPS15A, DYNC1H1, MCCC2, NKAP, CCT2, NDUFA8, PSMD9, LGALS3BP, WRNIP1, ATP5MK, POLD1, AFG3L2, RPS3A, RPL12, PCNA, YWHAZ, MCM2, AZGP1, SEC23B, SLC25A20, ALDH18A1, KPRP, HNRNPH2, CTSC, WDR11, SGPL1, HSPA2, TUBB2A, SFN, DSC1, FLNB, MSTO1, KRT2, TMEM33, DIMT1, LPCAT2, PPP1CA, ALDH1B1, PSMC5, CCT5, PPAT, RPL10A, RIMOC1, CLTC, RFC3, QKI, PDHX, GNAI3, RNGTT, EIF3I, AIFM1, LDHB, HSPA4, EARS2, CCP110, SERBP1, POLD3, NDUFA11, RPL35A, IDH3G, UBR5, CDK4, GAA, SRSF7, SF3A1, C2CD2, FAS, ALDH1L2, MRPL37, FARSA, HDAC2, TIA1, KIAA1671, COPG2, IDH3B, IDH2, H1-4, TMEM43, MRPL38, VDAC3, WDR7, IMMT, GEMIN4, CHTF18, PPIL1, SMCHD1, PITRM1, RHOT1, TARS2, IQGAP2, KIF5B, RANGAP1, THEM6, TMED9, PPA1, UBE3A, PARP1, MUL1, HSPA4L, SPART, RIF1, RPL27A, NDUFS3, MYO1B, RPL37A, RABL3, PSMD1, HACD3, KHSRP, ME2, CPSF6, RNF5, SEC61A1, GCN1, AGK, GTPBP1, USP11, TRABD, TRIP6, YME1L1, COLGALT1, MTCH2, DNAJB12, NCAPG2, EMD, HACL2, NEDD4L, CYBA, APEH, CDC25C, NOB1, RPL13, LRRC1, ADSL, TRA2B, HDLBP, ACAD9, PRAME, PPP5C, RPL35, PPP3CA, SLC25A21, RAD51C, EIF2B4, WRAP73, MIIP, ERGIC1, LARP1, CANX, ARL1, NUP133, SRSF9, ATXN10, SLC25A46, PAICS, SV2A, NDUFAF3, TCP11L1, PTPN1, DCTN1, HNRNPA0, RUVBL2, PFAS, FKBP8, RPL7, EIF2S2, PRR14L, RELCH, RPL6, PLOD2, SYNGR1, TMX3, MELK, DKC1, CPNE3, UTRN, LONP1, WDR77, H1-0, BCCIP, EIF4A3, SLFN11, TUBB, GTF3C4, HNRNPAB, CPSF1, PPIA, CKAP5, NSF, XRCC5, PRPSAP2, RRM2, GMNN, RPL5, NT5DC2, HLA-C, COPS6, GLDC, RAB18, ARAF, PCBP2, SEC24C, PSMB7, IARS1, DRG1, SLC27A2, CPSF2, HNRNPR, MYBBP1A, SMC1B, STK39, H4C1, ALDH3A2, MAP2K3, CDC45, CLN6, RPS8, MAP4, WDR5, GFPT1, ACSL1, CHD4, IRS4, SLC25A25, AAAS, DHRS7B, PON2, DDB1, SNRPD1, TAF6L, ANKFY1, EBNA1BP2, TMEM165, TP53, AAR2, RPS6, CNOT1, YBEY, SURF4, ATAD1, ARMC6, CAPN1, EIF3H, HSDL2, GDI2, FLNA, FUBP3, NUDT21, H1-10, TCF25, TMED1, ZDHHC21, UBAP2L, PGK1, SKP1, HIGD1A, CCT7, RAF1, CNDP2, SUCLA2, COPG1, OAT, PABPC1, GNB1L, PSMG1, MTHFD1L, CKAP4, HM13, OXA1L, MTPAP, NPM3, COPE, TUFM, HEATR6, VDAC2, MICOS13, PRPF8, DPYSL2, EIF3G, BSG, HDDC2, MLLT11, OTULIN, HNRNPU, SIPA1L2, PPM1F, SHMT1, GLMN, LRPPRC, SHMT2, HERC4, MCM5, ATP6V1A, SAE1, NUBP2, GNL3, TCAF1, CSTB, CSK, GNAQ, TEX10, MDN1, ARCN1, HNRNPA2B1, DTWD2, NAGK, NOTCH2, KPNA2, PSMA5, SNRPD2, DCAF8, SLC39A6, KTN1, NUP214, MAD2L1, EIF6, RACK1, CDC16, MAT2A, DNAJB6, NUP107, FUBP1, TXN, EXD2, POLR1C, ARG1, DNAJA3, CYFIP1, PUM1, SERAC1, CAND1, UCHL5, PELP1, PITPNB, IPO9, THOC3, LONP2, PHB2, STAT3, INTS11, SF3B6, NAP1L4, NOLC1, HSP90AB1, MAP1B, EEF1D, MRPL15, SF3B2, EPRS1, PTDSS2, DNA2, RAB5C, COX4I1, DCP2, NUP210, DCD, RCC2, TMEM11, RPL24, FASTKD2, PPM1G, CAPNS1, RAB5A, TCP1, GOLPH3L, LANCL2, TTF2, CALU, RPS11, TSLIG3B, UBE3C, PSMA1, TMEM126A, AKAP8L, GGT7, SLC25A13, PDHA1, GPHN, RFC1, PKN3, GTF3C2, ATAD3B, PKN2, KIF2A, ACTR2, PTDSS1, PPP2R1A, POLRMT, DHX32, BAG5, RPS12, PRDX2, FKBP5, IQGAP1, BUB3, SLC39A10, FLNC, GMPPA, STOML2, MSH6, EIF3E, ACSL3, ANKRD54, RBM22, COPS5, GMDS, VDAC1, SCAPER, SMARCAD1, XPOT, RAD50, HSPA8, RPN2, SLC27A3, WDR26, SSB, YTHDF2, FBL, POM121, DYNLL1, RBM28, CCAR2, SLC35E1, TSC2, CDK2, CLPTM1L, ATP5PB, PSMA3, NTPCR, YWHAB, SLC1A5, NOSIP, ADAR, HNRNPK, ERBIN, NUDC, COMT, SCO2, SEC13, HSPA1L, HAUS8, RPL10, TCERG1, AP3D1, ECHDC1, LYAR, POR, MYO10, EXOC8, CUL3, NUP93, DICER1, CAPZA2, ACP1, TARS1, SMARCC1, ENPP1, LPCAT1, TTC39A, LRCH2, PSMB2, TECR, LMAN2, ASPM, MTREX, MOV10, SMC4, ZNF318, CAPZA1, RPA1, RPS13, VWA8, TRIM21, HSD17B4, TTK, RPL28, IPO4, MAPK3, RARS1, PRKDC, ICMT, SNRPA1, NDUFS8, IRAK1, BAG4, ISYNA1, NCLN, CAPN7, PLS3, RPS9, POLDIP2, RPS20, FADS2, GEMIN7, CHPT1, PRDX6, SRRT, FMR1, SMC3, EMC1, CNNM2, CDC7, TPP1, CAMK1, PISD, PRORP, EWSR1, AHR, PFKP, EXOC5, MON2, PCBP1, PSMB3, CDC27, GANAB, ERP44, DNAJC9, PFDN2, GSPT2, IARS2, RRBP1, SCFD1, VAMP7, OPA1, FNDC3A, SMPD4, DDOST, SRPK1, SPTAN1, HSD17B10, NUP88, SLC39A3, PLD3, RPLP1, SFXN1, EIF2B3, SKIC2, PDK3, TIMM44, ALDH2, MSH3, ALDH1L1, SRSF6, AGL, IGF2R, SDF2, PDHB, SKIC8, C1QBP, PGAM5, MCM3, TMLHE, G3BP1, NKIRAS2, LGALS3, ATAD3A, HUWE1, RPN1, IQSEC1, POMGNT1, CDC5L, DNAJC7, HSD17B11, GTF2I, NKRF, RNF213, LTN1, TRMU, STRAP, RHBDD2, PSMD11, PNPLA6, PFKL, TMCO1, BRAT1, AASS, LSM4, ABCD3, NUP153, FBXO22, JUP, TBC1D7, CLGN, ATP5PD, SH2B1, OCIAD1, EIF3L, TBL2, EXOSC4, MRPS34, SMARCA4, EEF1B2, XPO5, TNRC6B, PHGDH, YWHAH, DMXL1, UCK2, GLT8D1, H1-3, C6orf120, SFXN2, VARS1, ILK, ELP3, DPF2, HNRNPH3, NUP205, SSR1, CIAO1, SF3B3, ALDH7A1, FLII, ARHGDIA, PSMC4, QPCT, RPL34, DYNC2H1, QTRT2, KIF24, UQCR10, GNG5, RPL19, TMEM209, TERF2IP, IMPDH2, SARS2, SMC2, RPS27, RPS17, XXYLT1, NOL9, DPM1, NCAPD2, HSPB1, ARF6, DHX38, NEK7, SLC25A4, HEATR3, MOGS, ZC3HC1, SND1, CHP1, TBCD, LMNA, SLC25A3, PELO, SLC25A6, PEX6, CTNNA2, CDKAL1, TRIM28, STIP1, RICTOR, SFPQ, EIF4E, SLC7A1, NEK9, EIF2B1, ACADSB, VPS35, DECR2, HK2, VIM, NCAPD3, ATM, SLC25A19, FKBP4, MYO9B, TRAM1, SSRP1, P4HB, AAMP, TRIP13, EPPK1, TXNDC5, MYL6, TSR1, MTOR, AP1B1, AIMP1, UQCRQ, IPO7, PSMB6, UBR4, TNPO1, PSMB5, HSPA6, DIS3, DAP3, PRPF19, CYP51A1, EPM2AIP1, PML, INTS9, POLR3A, MLEC, CTNNA1, CKB, AGPS, ATP5PO, PPP6R1, VPS39, PPP6R3, RPS19, CDC37, MYO6, MLH1, DOP1B, LANCL1, SSBP1, BAG2, MRPS22, DDX56, YARS1, CYC1, TRIO, PFDN6, CBX3, RAD23B, EIF3B, PSMC1, TKT, EIF2B5, MRTO4, YWHAQ, RFC5, RPL8, ILF2, YBX3, HNRNPD, RPS15, SLC7A11, SNX27, SERPINH1, LAS1L, APMAP, L3HYPDH, CEP97, NFXL1, LUC7L, RPS23, CHST14, PTRH2, LRRC47, HDAC1, PFN2, TTC4
Column: LSA-2021-01359_TableS3.xlsx-4_SH-SY5Y_HA-IP_Stats-Gene_names

Genes (1905): KTN1, CPSF7, RAC3, UAP1, SFXN2, FLAD1, EXOSC6, ACTR3, SYNGR2, ANKRD52, PHGDH, FADS2, SNRPF, EIF3I, CUL1, MTOR, FAF2, SCML2, RPS27, ASCC2, IMMT, RPL26, PSMD1, XRCC1, TBCA, EIF2B3, RNMT, NUP85, MTREX, LTN1, XPO6, DDX42, PLPBP, PES1, ATOX1, TCOF1, IARS1, DSG2, EIF3G, SEC24C, FKBP8, PSMG1, LRRC40, GTF3C2, DDX59, MTHFD1L, FTO, PSMA2, PPP2R5C, LSR, ACOT9, MAPRE1, GGCT, PRMT5, ANXA7, NCAPD2, SEC61A1, RCC2, EIF4E, SFN, MOV10, RPP30, ACACB, TRIO, EIF3H, NSA2, CEP55, MYL6, CSNK2A2, NAF1, EPS15, RPL22, CPSF3, ACACA, NUDT16L1, IGF2BP1, LDHA, PGRMC1, TIAL1, CNDP2, MRPS2, PSMA4, KRT6B, PDE4DIP, ZNF207, PFKM, XPO7, DYNLT1, ALDOA, RP9, MRPL24, CCAR1, LRRC1, CIRBP, POLR2C, BRAT1, ARPC1A, VPS28, IVNS1ABP, RPS6KA3, DCP1A, SEC22B, DDX1, PDLIM1, PYGL, CHAC2, GPI, CAMK2B, NDUFA10, DDX23, WDR70, FHOD1, RPS19, SRP72, MAP1S, LDHB, LYPLA1, NUP153, NMT1, PI4KA, EZR, DPYSL2, AGAP3, PDXK, SAPCD2, LPCAT1, SUPT5H, SSR4, SPTLC2, PGP, AP2A2, MCM4, TLE3, NKRF, ORC3, SEC24A, MRPL15, COPZ1, NAT10, CNP, SLC25A11, NLE1, PPIA, NONO, MTHFD1, USP8, CDC16, THRAP3, CDK6, RPS16, PITHD1, GFPT1, PPP6R3, MALT1, GEMIN4, ALYREF, PTPN11, SFXN1, RPL27, HNRNPH3, TXNL1, CTPS2, DHX36, AAAS, NME1, CAPZA1, DENND4A, IDH3A, CBS, KIF7, DLG1, LUC7L3, RPS13, RPL11, SRP68, SEC61B, KIF14, NCBP1, ACTR1A, SNRPE, PTGES3, MRPS16, DSP, DBN1, TARS3, RANGAP1, DYNC1LI1, PDCD6, MTA2, BCAS3, EIF4A2, DDX39A, TIGAR, CAND1, SUGP2, TRIP13, ESRP2, SYNCRIP, ZNF326, ITPK1, PPIB, GARRE1, CAMK1, HACD3, MYH10, MAP1B, ALOX12B, KIF2C, SMN1, TBC1D4, PDCD2L, ILK, TPP2, USP14, ACLY, YTHDC2, UBR4, COPS2, ANAPC7, INPP5K, EIF3A, SNRPD2, CAPZA2, WDR62, CEP85, EXOC5, G3BP2, NIFK, CHTOP, TRAP1, IPO11, CELF1, ZFR, SERPINH1, NIPBL, CARM1, KPNA3, CTPS1, DENR, CHUK, GNL2, UFM1, SND1, PLK1, G3BP1, UBE3A, ZNF622, COPE, CPPED1, HSP90B1, PC, KEAP1, GPC3, FAM120A, SVIL, PUS1, ABHD12, GCN1, SERBP1, S100A14, NTMT1, PRDX5, USP5, HDHD5, AKT2, EIF4G2, TRAF2, PPA2, RPS11, PFKL, TNRC6A, CLUH, RPL18, HNRNPR, HLA-C, PIK3R1, SNRPA, GSTO1, CAMK2D, PAPOLA, SMNDC1, TPT1, PAIP1, DICER1, TP53, RNF14, FECH, PABPC4, THADA, COXFA4, ARAP1, HNRNPF, DKC1, C1QBP, ELP3, ANXA6, DLAT, MTCH2, SPTBN1, PANK4, BPNT1, ACSF3, GPC4, ACP1, AP2S1, BABAM2, RPL15, LGALS3BP, KRT19, PHF5A, CKAP5, MTMR1, ATP5F1C, RAB7A, SKA3, RNH1, ATG3, LGALS7, CAD, PNP, NT5DC1, SEC23B, HMGCS1, PARK7, DDX39B, HDGF, RPL14, TAB1, ATXN2, RBM39, MYO1B, SMAD2, UBE2D2, MRPL14, NOC2L, MDH1, AMOT, PRDX6, POLA2, HNRNPU, KARS1, WDR91, BLMH, ITPA, ATP5F1A, GANAB, YES1, NOP2, TASOR, FUS, PTBP1, GMDS, PSTPIP2, NKAPD1, GPD2, ATP2A2, RTN4, TBCD, PRKAA1, BAG2, C8orf33, PCID2, HEATR1, TARDBP, NSUN2, NTPCR, PEAK1, MCTS1, GRAMD1A, NCAPH, PPP4C, MAD2L1, LIG3, BOP1, CNN3, CYB5R3, RPS2, UBE2L3, PPP2R2A, RFC2, TEX10, KPRP, ABCD3, ACAT2, GTPBP1, GNB1L, PRKAA2, HSPBP1, SART3, RTCB, MSH6, PLCG1, RAB1A, EPB41L5, AGTPBP1, RPL19, CYP51A1, RPS18, ERO1A, RPAP3, EXOSC1, MTPN, PAWR, RRS1, SCLY, KNL1, METAP1, SNU13, ATG4B, PIK3C2A, PNN, CUL2, SEC24B, ITPKC, EIF3L, IPO8, MARCKS, NPEPPS, LARP7, SLC25A10, AFG3L2, NAA10, TOP2B, SLC4A1AP, EPB41, BAG5, DDX18, STRAP, SNTB2, MASTL, HCFC1, EEF1A2, ADSS2, SPAG9, MON2, KIFBP, MRPS22, EWSR1, LUZP1, RPL28, LRCH3, RPL35, GIGYF2, RPAP1, SAE1, SH3GL1, PIN1, PSMD14, SMCHD1, VIM, CAP1, HGS, WDR81, GTF2I, KPNB1, WDR5, PRPF19, HNRNPC, PLS1, RPL36, PURA, CBL, IRAK1, STXBP3, DDX6, IQGAP1, CDCA2, ARIH1, MCM7, RTRAF, PRPF31, FADS1, ADSL, MTR, ANAPC1, SERPINB12, LSM12, RPN1, NDC80, GSTM3, ANP32A, OTULIN, AHCY, ZC3HAV1, PAFAH1B1, TMED10, RICTOR, TGM1, HSPH1, PRDX4, WNK1, LLGL1, ABCF2, DUT, SF3B6, PSMD2, ABI1, MRPL4, AASDHPPT, SPAG5, RPRD1B, PCBP2, AP3D1, COPB1, HSP90AA1, CPNE3, BAZ1A, CDK4, IGF2BP2, ATXN2L, XPOT, FKBP3, FLNB, VDAC2, HERC2, TOMM22, GNPDA1, IDH2, AARS1, TSPYL2, DPYSL3, TNPO1, HACL2, PSMD12, RPF2, NOLC1, LIMD1, MARK3, ETFA, EEF2, NAA30, ITCH, ELOA, UBTF, TOP1, HSPA8, EIF6, TUBA1C, USP7, NPLOC4, LANCL1, ACTB, NAMPT, RPL26L1, PEF1, KRT18, TTK, USP16, MRPS14, PTRH2, CHD4, TFRC, HSPA2, DHCR7, SQSTM1, RUVBL1, RFTN1, LUC7L2, HNRNPAB, TUBB8, C1orf35, PHB2, PSMD10, CORO1C, THEM6, MACROH2A1, KNTC1, NKAP, SERPINB6, NDRG1, SNRPD1, DSTN, SH3GLB1, UCK2, DNAAF5, RPL29, POLE, ZNF503, ATP13A1, RAD50, POP1, MRPS18B, SF1, TUBB6, PSMC6, PRPF40A, RBBP7, SUZ12, TIMM50, ARL6IP4, GPHN, GAPDH, RAI14, HAUS6, NSFL1C, ASNS, ISYNA1, CPNE1, FBXO22, IQSEC1, TCAF1, UBE2M, TES, UPF2, MKI67, PSMD11, PKP1, ZC3H15, NPM3, HARS1, GIT1, ACOT7, HNRNPK, RELCH, PPP2R5D, METTL2A, NCSTN, ENO1, PARD3, PTCD3, TUBB3, POLD2, RPS3A, OTUD4, ALDH16A1, GATAD2A, SCIN, RUVBL2, MAPK1, CNOT9, LTV1, AP2A1, SMG5, RPL7A, H2AC21, ZCCHC17, TUT4, PRPF6, TXLNG, LPP, SMC3, NUCLEOLIN, EIF4H, CTNND1, ELP2, CCNB1, ADD1, RPL7, CKB, PSME2, HIP1R, CPOX, IST1, RBM3, NSF, NAP1L1, SMARCA5, BAG4, RPL38, YWHAQ, EXOSC3, WARS1, TFG, SMYD5, RBM14, MYCBP2, TUBGCP3, MTA1, DRG1, SERPINB1, PDIA3, H4C1, NAGK, ZC3H14, GCLM, FBL, RIMOC1, ARGLU1, CLTC, CCNF, IQGAP2, CCT4, RPS15A, BCLAF1, PDLIM5, SKP1, KIDINS220, MCCC1, MAP3K4, SLC1A5, VIRMA, WDR26, TTF2, SPECC1, KPNA2, EGLN1, TRMT112, BUB1B, UBE2O, SON, ARID1A, EIF2S1, TBCE, HPRT1, CHEK2, ZNF512, H1-0, SAFB, LARP4B, RPS6, PPP1CA, SKIC8, PRRC2A, AHSA1, NUFIP2, BIRC6, SEC16A, SLC25A6, NUDT21, ETF1, IK, SNX6, CDC42, TUBAL3, WDR36, DDX47, RAB21, HMGCL, PPP6R2, NEK9, ACTN4, EMD, LARP4, RPL12, EIF2AK2, RARS1, GSTP1, MAPT, TOMM40, RIOX1, RRP1B, ZW10, RPL37A, RPL34, GLUL, UFC1, DDX17, CAMSAP2, KIF5B, RPA3, PSMD3, NHLRC2, DNMBP, UTP20, DARS1, ARL3, ARL1, YLPM1, MATR3, GALK1, CSE1L, SNRNP200, MTFR1L, XPNPEP1, SEH1L, SIPA1L3, RNF31, ABRAXAS2, PRDX1, NRBP1, MAP7D1, ASCC3, OSBPL10, NUP155, UBA6, SLC25A13, RPL32, RAB1B, THUMPD3, CSK, STAT1, PPP2R2D, CC2D1A, CLASP1, UBE3D, POLR1C, PDCD4, CTBP2, PSMB1, PDCD6IP, AKAP8L, PHF3, TKT, GART, TMPO, ALDH1A2, H1-3, RSL1D1, PUF60, PPP2CA, COQ8A, PTPN13, CDC37, SRPK2, DBNL, WRAP73, DOCK7, DTX3L, ANXA1, BRCA1, VCL, EIF2B5, IKBKB, RPA2, SFSWAP, ANP32B, TSLIG3C, GAPVD1, NUP160, CCT3, CNOT12, RPS21, PPP4R1, NCAPG, MPP1, PCCA, TXN, TRAF6, ISOC1, SRPK1, SNX9, ELOC, CARS1, BAG3, PFN1, ENTR1, SPART, ARF5, RNF213, SFPQ, TOP3B, BAIAP2L1, DNAJC11, UBP1, RBM15, PTPN9, RPS3, SCFD1, CDC20, UNC45A, DHX30, NUDC, ALDH18A1, STIM1, LYPLAL1, RACGAP1, EIF3B, ECM1, YRDC, POLR2B, TRMT1L, CA2, SLC16A1, DDX56, MACF1, HSPA4L, PSMC1, TYSND1, ACAA2, PGAM5, NEDD4, FKBP5, NACC1, KLC2, SDC2, LTA4H, PYGB, YTHDF2, TXLNA, TRMT1, EIF4A3, ANXA11, TOP2A, MORC3, IMPDH2, TTC1, SAMD4B, KCTD12, BKGD, MAP2K3, CENPV, RAN, MRPL44, RECQL, MCM6, DHX38, TJP2, MDN1, EPRS1, ABCF1, BCAT1, FERMT2, PDCD11, ATAD3B, FUBP1, PCBP1, WDR47, PTER, SRSF1, GBF1, OGA, SLFN11, TARBP1, PPAT, CCT5, PRKAG1, PTMA, PRPSAP2, HDAC1, CD2AP, RPS4X, TRIP12, TCP1, RAB5B, LANCL2, INPPL1, OLA1, TARS2, RBM10, TIA1, PFN2, CCDC124, POLE2, GAR1, SRBD1, TSLIG3A, UBAP2, PRMT2IP, XRN1, HAT1, TAGLN2, LRPPRC, WRNIP1, ADD3, GLYR1, PRPF8, WDR1, WDR77, DHX29, H1-10, VPS29, WDR43, LCMT2, GTPBP4, EXD2, HSD17B12, TARS1, GNL1, BCOR, USP9X, AFDN, PSMC2, DHX40, NFKB2, KRT2, LRRC59, WAPL, CHORDC1, SRRM1, UBE3C, HTATSF1, TIPRL, ERCC6L, MYBBP1A, G6PD, PFKP, PTPN1, SRP9, EIF4E2, HLCS, REPS1, LMNB1, ATAD5, BMS1, GPATCH1, REL, RPL31, DSC1, SLC3A2, HSPA5, SLC25A1, FAU, CDC123, PCNA, RRP1, RBBP6, RPL5, RPL6, ALDH1B1, GAK, PAICS, PCCB, DCUN1D5, SHTN1, PLD3, BCAR1, NF1, DNM2, ABCE1, SRP14, ARF6, CDK5, RPS14, ABCF3, NUP88, PRP4K, DLD, NT5C2, UBXN1, PSAT1, STUB1, CYFIP1, DDX50, PTPN12, CTNNA1, GRIPAP1, RIF1, STAG2, RBPJ, FARP2, HMOX2, RPS20, DDX54, ATP5F1B, CKAP2, TLK2, PUS7, FANCI, IGF2BP3, RPL18A, AIP, PGLS, MTDH, PRMT1, VAPA, YWHAH, GATAD2B, RPL21, ANK3, TUBB, KIF23, FCHO2, RELA, DHX57, RFC3, HDHD2, TBK1, MIF, PEBP1, WDR18, POLR3A, DDX52, TUBB4A, ARFGAP1, ATP6V1A, NOSIP, UGP2, IARS2, ALDOC, MARCKSL1, SRM, ARHGEF2, KHSRP, CHERP, INF2, CCT7, TMEM33, SARS2, PSMG2, ARPC2, JUP, TSR1, ZNRD2, H3-7, AK2, DDX20, NUBP1, HSPA6, ACAT1, UPF1, MED14, FTSJ1, RAPGEF6, NOP58, RPS28, POLDIP2, CACYBP, SLC25A3, CAPZB, COASY, CLIC1, AAR2, MCM2, NEDD4L, PKM, DDX5, GNL3L, ESPL1, CASK, NUP205, CAMSAP1, VARS1, RPL4, TRMT10C, RABL6, ATXN10, RAB11FIP1, NCKAP1, ANAPC5, SUGT1, OSBPL9, VPS35, RBM12, NCAPD3, TPX2, EIF3K, SUPT6H, GSR, OAT, U2SURP, TRIM25, ARCN1, RPP25L, UPF3B, XPO1, KIF20A, SIN3A, FHL1, FMR1, SNRPD3, RAB10, PITPNB, RAB18, CDIPT, GSDMA, EIF3M, DCAF7, MRPS9, POLA1, RPA1, MEPCE, BRIX1, KLC1, THOC2, ASPSCR1, SRPRB, UMPS, LRCH2, SRP19, HNRNPA3, MAP4, PDHB, CSTB, TTC4, GFM1, USP10, CASP3, SORD, RRP12, EEF1G, PDCD5, CAST, RPL24, CIRSR, DCTPP1, ELAC2, NUP133, DLGAP5, PRKAR1A, ELP1, YBX3, ATP5MF, OTUD7B, CDKAL1, ILF3, ARHGEF7, PPIP5K2, WDR6, SF3B1, AP3M1, COPA, RPL36AL, LRRFIP1, TPI1, DCD, GEMIN2, ROCK2, HECTD1, WASL, COPG2, STK4, OGT, SPTAN1, USP48, MYO1E, SNAP23, SPTLC1, AGAP1, ISOC2, MDH2, SKIC2, H2BC26, TK1, EPB41L3, PFAS, VPS13C, PSMA1, WBP2, MRTO4, DFFA, EEF1D, PPP1CC, TGM3, CLPX, PKP2, OTUB1, CAPN2, HINT1, MRPS21, IREB2, AP2M1, CASP14, UTRN, STT3B, TUBB4B, CHMP5, CTNNB1, PTK2, BCCIP, TBC1D15, SHMT2, SARM1, DHX8, HBS1L, PSMD13, PGD, CBR1, DHX9, CAT, GLDC, HUWE1, PPM1G, FASN, LASP1, ACSL3, ERLIN1, ZCCHC3, DDX21, PSME1, SRRT, MACROH2A2, YBX1, SRPRA, PPP1CB, FDPS, CFAP20, HP1BP3, HEATR6, RO60, MAT2B, TJP1, NASP, TUBA4A, RBMX2, PSMC3, ANKRD28, SS18, STX12, CAPRIN1, PDS5B, LRRC47, CLNS1A, UFD1, EIF3E, GTF3C4, HNRNPD, SCRIB, STOML2, EIF4B, PRPS1, SLC25A5, TSG101, LCMT1, RPL23A, PML, DDX24, DPM1, RAB13, CISD2, XRCC5, BLVRA, SBDS, RPN2, CNOT1, APEH, TP53BP1, PSMC4, ADAR, FN3KRP, RPS9, FXR2, VDAC3, HSPA4, ANKS1A, MCU, STK3, EIF2B1, NUBP2, MPST, KPNA6, AKAP17A, NUMA1, TTN, IPO4, COPS3, HEATR3, RACK1, HERC5, IRS2, EIF3D, NISCH, PSMC5, HSPE1, XRN2, HSDL1, PRDX2, GLRX3, GNL3, VCP, ERLIN2, TRIP6, BUB3, TELO2, MCM3, NSDHL, POLR2A, GSPT2, BCR, PRMT3, ILF2, EFTUD2, STIP1, DYNC1H1, RBBP4, ANK2, OCLN, HDAC2, PPIL4, PHB1, AGO2, POF1B, NUP93, NOC3L, PGM3, UCHL5, NADK2, CCT2, RNPEP, HSPE1-MOB4, MTMR14, NUF2, RNF214, PSMF1, ANKHD1, RPIA, RFC1, PPA1, NUP188, PPP5C, ATG2B, SURF4, RAE1, RPS17, SNX2, EIF2AK4, SUB1, PRPF3, ECD, AURKB, COQ6, ACTL6A, IPO5, DSG1, HSPB1, RRM2, RPL7L1, PPP1R12A, AP3B1, CPSF6, TRIM65, EPB41L2, TMEM263, PSMD4, EEF1B2, GPS1, SACS, SYAP1, AP1G1, ELOB, SEC13, SMC2, FKBP4, RAB3GAP2, BPTF, HSPA9, EIF4G1, RPL23, DIMT1, HADHA, TFIP11, ATP1A1, PASK, PRC1, MRPL21, MSH3, PPP1R10, PPIL1, RPL3, CDK13, WDCP, SRP54, CNOT2, UBE2L6, CCT8, PRRC2B, NEMF, SRSF3, SRSF7, SNX18, DDX46, XPO5, LRCH1, USP24, ATP5PO, CSDE1, TUBGCP2, THOP1, MSTO1, MYH14, CIAPIN1, REXO4, GIT2, TBCB, NOP56, PPP6R1, RBM28, U2AF2, TRIM28, GTF3C1, DDX41, HSD17B4, SMAP2, AAK1, RPL10, USP15, FAF1, MGST3, PRKCI, SAAL1, AGTRAP, SMAD4, DDI2, ATP6V1H, THOC3, HNRNPH1, DDX49, TP53BP2, HDAC3, PSPC1, CCDC6, HNRNPH2, UCHL1, YWHAE, CRKL, RPL30, PARP1, PRRC2C, PMPCB, EIF2B4, SRSF11, KIF21A, SKA1, RALY, AKAP13, MRPL47, RPS27L, POLR2H, SNX1, TXNRD1, SURF6, KIF11, LMNA, RPSA, EIF4G3, MPI, LAS1L, PELO, BLM, RPL13, MYH9, POLD1, STRN, PEG10, ROCK1, PUM1, NUDT5, RABGEF1, PARG, FLNA, MTMR6, CTTN, PIP, KPLCE, SCAMP3, CUL3, HK1, PITRM1, WDHD1, PPP2R1A, CHD3, HELZ, ERH, APRT, UBA1, FAM120B, SAMHD1, SF3B2, CMBL, TAF15, GLMN, ADO, SMC1A, AIMP2, PYCR3, UBE2A, FRG1, SH3GLB2, RAB14, CYFIP2, CCAR2, MPRIP, LYPLA2, SREK1IP1, MAVS, TSN, USP19, CEP170, ELAVL1, ABR, UHRF1, NPM1, DHX15, USP11, FSCN1, TACC3, RPL35A, YARS1, GMPS, ESYT1, NCDN, SNRNP70, DIDO1, STAT3, RFC5, SNW1, TBL2, EDC4, ITPR2, ACTMAP, PSMA5, EPPK1, STRBP, SLC2A1, EIF2A, DNAJC7, RPTOR, ZZEF1, ANKRD17, MTAP, RABEP1, PKN2, TFCP2, PDE12, PSME3, YTHDF1, PNO1, DNMT1, COPB2, UQCRC2, HAUS5, MCMBP, RBM26, EIF5B, PABPN1, ATG7, CSRP2, KIF22, HNRNPL, FARSB, RAB8A, MRPS27, ANXA5, IRS4, EIF5, RAB3GAP1, TUFM, PSMA6, TLN1, DOCK11, ARG1, RIPK1, LRBA, MRPS35, RPRD2, NRDC, CBR3, PTPN23, LIMA1, YTHDF3, IAH1, MCM5, SF3B3, MCCC2, RPL27A, FEN1, PA2G4, HSP90AB1, NCCRP1, SNX27, CFL1, SEC23IP, RHOT1, KHDRBS1, ACTR2, RNPS1, RBM25, SKIC3, LSM14A, DMXL1, CDC73, KDM3B, CS, DHX16, RAB5C, KIF2A, EML4, METTL2B, FLII, SLAIN2, OSBP, RANBP2, AIMP1, FSD1, EXOSC10, PPME1, RUFY1, RPL10A, AS3MT, NAP1L4, PABPC1, PSIP1, PDIA6, HNRNPDL, GNPNAT1, CLASP2, RPS5, DNM1L, SEC31A, USP33, PEPD, FARSA, PDS5A, EIF4A1, PSMD6, DNAJC2, BABAM1, GEMIN5, RPS8, ELP6, PGK1, DIS3, CDC27, ZFYVE16, DARS2, GLOD4, STAU1, RRM1, RBM17, SSBP1, AKAP1, AFG2A, VDAC1, SPCS2, HADHB, DYNLL2, TTLL12, SLC25A4, MAPRE2, PUM2, NXF1, GTF3C5, SSB, NUP214, TRIM33, EXOC4, MMS19, STK26, RECQL5, TECR, RPS7, NARS1, SLK, ATAD3A, LBR, C2CD5, HDLBP, DCXR, CASKIN2, EDC3, FXR1, RPL9, S100A8, CANX, PEX14, PNMA2, SMS, TPM3, UBA2, FAH, GDI2, CHAF1A, MINDY3, DDB1, ALDH7A1, NAA15, IDH3B, FTSJ3, RPS24, DDX27, UQCRC1, COPG1, CAPN1, GNAS, SF3A1, TNRC6B, BAIAP2, ANLN, CAND2, GRB2, SEC23A, PLS3, CCT6A, ACTG1, RASA1, ARHGDIA, HSDL2, VPS18, AKAP12, IPO9, STAM2, YWHAB, NOL9, PRPF38B, SNAP29, ARHGAP5, TSPO, DEK, HNRNPA0, UBAP2L, MYG1, PRDX3, CDC5L, SDHA, VBP1, MSH2, INPP4A, RNF25, RCC1, CTU2, KRT5, PPIG, LARS1, EBNA1BP2, YWHAZ, CBX3, PICALM, PRKDC, FUBP3, HNRNPUL1, KPNA1, SLC25A19, DCTN2, WDR12, MAT2A, DNAJA1, EIF3J, AP2B1, PLAA, RPL8, ANKLE2, HAUS8, PDHA1, DIAPH1, KIAA1671, MRE11, TNPO2, CELF2, RPS12, CDC34, ZYX, YWHAG, IDE, LARP1, PTDSS1, FBXO30, NUP107, H1-2, MYO1D, PELP1, ERP44, TNPO3, XRCC6, PBK, IMPDH1, ZFYVE9, HSD17B10, DRG2, ADRM1, CDK12, RBM27, IPO7, DNAJA2, HNRNPA2B1, KIF1A, VTA1, PLEKHA5, TRMT2A, NOL6, MYO6, PSMD8, LCP1, GLO1, GCLC, RPLP2, BCAP31, CTDP1, SMC4, GDI1, HSPD1, GSPT1, COMT, RAB5A, UTP18, STAM, DHFR, TYMS, H2AX, LGALS3, PCMT1, SRRM2, ATG9A, CIAO3, ACTN1, EXOC2, DYNLL1, FKBP1A, APEX1, MT-CO2, RANBP1, CLCC1, DBR1, GNB1, SRI, RPS23, RTCA, PLRG1, MRPS34, USP47, HNRNPM, BAZ1B, TOE1, DAZAP1, ZNF598, DNPEP, PKN1, ARF4, RPS25, NT5C3B, CDV3, NELFE, LARP1B, PRPS2, TSLIG3B, CMTR1, UBE2I
Column: LSA-2021-01359_TableS4.xlsx-4_SH-SY5Y_APEX_BPvs_noBP_Stats-Gene_names

Paper: PMC9481933 (part 3 of 5)
